Paper: PMC12153578
Source: Rummagene, which extracts columns of genes from supplementary tables. Genes are given as human symbols even where the study used another organism, and not in the table's order.

Column: cancers-17-01769.nxml-Table_1-IHC_Marker
Genes (7): PMEL MITF CDKN2A SOX10 CD274 BRAF PRAME
